Source: Rummagene, which extracts columns of genes from supplementary tables. Genes are given as human symbols even where the study used another organism, and not in the table's order.

Genes (58): PRPS1 BCAP31 LAS1L KDM6A EIF2S3 ZC4H2 USP27X ZNF711 GRIA3 CUL4B MSL3 PORCN OGT DDX3X PIGA HUWE1 NSDHL HCFC1 AIFM1 HMGB3 EFHC2 NONO TMLHE KLHL15 HDAC8 USP9X HDAC6 EBP RAB40AL ALG13 IQSEC2 SLC25A5 BRWD3 HNRNPH2 RBMX MID2 NDUFA1 GPKOW THOC2 CLCN4 RBM10 KIF4A SYP WDR45 UPF3B PTCHD1 STAG2 ZDHHC9 RAB39B PCDH19 RNF113A NAA10 SLC9A6 TAF1 SSR4 MBTPS2 CNKSR2 CCDC22
Column: v1.xml-Table_I-GeneSymbol

Paper: PMC6049830
